Paper: PMC7467757
Gene lists read by software from the paper's tables and supplementary files (Rummagene). Names were converted to human gene symbols, whatever the organism studied; row order is not kept.

Column: 13619_2020_Article_54.nxml--Gene
Caption: PCR platform, and normalized to the housekeeping gene glyceraldehyde 3-phophate dehydrogenase (GAPDH; see Table **2**)  Primer sequences used for real-time RT-PCROCT4NANOGFOXA2SOX17AFPPROX1GAPDH
Genes (7): NANOG FOXA2 POU5F1 PROX1 GAPDH AFP SOX17
